Gene lists read by software from the paper's tables and supplementary files (Rummagene). Names were converted to human gene symbols, whatever the organism studied; row order is not kept.

Genes (6): DAB2, PTGER4, FZD7, RGCC, RGS1, GJA1
Column: hf-1-001.nxml--Top_up-regulated
Caption: to extract 1000s of genes for each of the meta-analyses conducted used STARGEO (see **Table 1**)  Summary of the list genes that are the most up-regulated and down-regulated in our meta-analysis of HCV-related cirrhosis and HCC. Experimental log ratios are shownLINC01093CNDP1CLEC4GOIT3CLRN3TTC36

Genes (6): OMA1, CCDC69, SCLY, LRIF1, SAA2, WWP1
Column: hf-1-001.nxml--Unnamed_4

Genes (5): TTC36, CLEC4G, CLRN3, OIT3, CNDP1
Column: hf-1-001.nxml--Unnamed_6

Paper: PMC9344372
